Gene lists read by software from the paper's tables and supplementary files (Rummagene). Names were converted to human gene symbols, whatever the organism studied; row order is not kept.

Genes (9): FADS1 GNL3 GSK3B LIPA MADD MPHOSPH9 NAT8 SNX10 STARD13
Column: 2521.nxml--GWAS_locus
Caption: that had only one variant overlapping an adipose tissue ATAC-seq peak are shown in **Table 2**  Selected variants at GWAS-eQTL colocalized loci that overlap ATAC-seq peaksGNL3LIPAGSK3BSTARD13NAT8MADDDOCK7-ANGPTL3FADS1MPHOSPH9SNX10

Paper: PMC6686932
